Paper: PMC11754076
Gene lists read by software from the paper's tables and supplementary files (Rummagene). Names were converted to human gene symbols, whatever the organism studied; row order is not kept.

Column: main.nxml-Table_1-Symbol
Genes (7): BCL2 CDT1 GAPDH LHX9 PRIM1 SYCE3 SYCP3

Column: mmc4.xlsx-Table_S2-hypothalamus-Unnamed_1
Genes (67): ACP3 ADAMTS14 AHR ALOX5AP AMH APC2 ATP13A4 C12orf60 C8orf88 CABYR CBY2 CFAP206 CNMD CRYGS DCBLD1 DUSP5 F11R FAM187A GBP1 GCC1 GUCY2F INS IQGAP1 KCNH4 KIRREL1 KLRF1 KMT2B LECT2 LHX9 MEIOB MMP3 MSC OLIG3 OR52B2 PAPLN PDCL2 PDIK1L PERP PGF PKDREJ PLCZ1 PLVAP PPP1R1A PRCC PRSS55 RBM44 RDH11 RORC S1PR3 SFRP1 SGCA SHH SLC11A1 SLC13A4 SP8 SPMIP6 ST6GALNAC2 SYCP3 SYPL1 TESPA1 TG TMED6 TOPAZ1 TRADD UBAP2 WNT4 ZPBP2

Column: mmc4.xlsx-pituitary-Unnamed_1
Genes (91): AADAT ABI3BP ANXA8 APOLD1 C3orf52 CA4 CACNG4 CCDC88C CCL4 CCN1 CCSER1 CDH18 CFD CHRM3 CIB3 CLIC6 CNGB3 COL7A1 CORIN DCBLD1 DLGAP5 DUSP1 DUSP5 EDA2R EEF2 EGR1 EGR3 F3 FAM163A FAM237B FBXO40 FOS GBP1 GCC1 GDPD5 GGT1 GJC1 GMEB1 GRM5 HBEGF HDGF IFI6 IMPG1 ISM1 ITIH6 IYD KCNAB1 KCNU1 KIRREL1 KLHDC8A KLHL1 KRT222 KYNU LAMC3 LMX1B LRRIQ4 MASP1 MEF2B MYCBP2 MYOCD NLRP1 NOX1 NR4A3 NTN4 NXPH2 NYX PERP PFDN2 PIN1 PLG PMP2 PPP1R1A RASD1 RNF17 SLC16A3 SLC39A12 SLC4A1 SLC6A14 SLC6A4 SOCS3 ST6GALNAC2 TAC1 TAPBPL TDRKH TEX11 TMC5 TMEM272 TRNAU1AP UPK1B VTN WASF1

Column: mmc4.xlsx-testis-Unnamed_1
Genes (1220): A1CF AAAS AARSD1 ABCA1 ABCA13 ABCG1 ABHD1 ABRA ACAN ACOT1 ACOT8 ACSL5 ACVR2B ADAM15 ADAM19 ADAM28 ADAMTS14 ADAMTS17 ADAMTS5 ADAMTS6 ADCY8 ADD2 ADGRB2 ADGRB3 ADGRV1 ADH1A ADRA1A ADRA1D ADRA2A ADRB1 AEN AFF3 AFF4 AGBL1 AGT AGTRAP AHNAK AHNAK2 AKAP6 AKAP7 AKT3 ALAD ALDH18A1 ALG3 ALK ALPK2 AMH AMT ANAPC11 ANGPT4 ANGPTL5 ANGPTL7 ANK2 ANKRD26 ANKRD29 ANKRD39 ANKRD52 ANO4 ANOS1 ANPEP ANTKMT ANXA5 AP3S2 AP4E1 APBA1 APC APCDD1L APLN APOB ARAP2 ARHGAP28 ARHGAP5 ARHGDIG ARHGEF12 ARHGEF2 ARL10 ARL16 ARL6IP1 ARMC3 ARMH1 ARPC1B ARRDC2 ARSD ASAP1 ASB8 ASIC2 ASIC5 ASPM ASS1 ASTL ATAD2 ATAD2B ATG9A ATP12A ATP1B2 ATP5F1A ATP5MG ATP6V0D2 ATP6V0E2 ATRNL1 AXL B3GALT5 B4GALT1 BACH2 BANP BATF3 BAZ2B BCAN BCL11B BCL2 BCL2A1 BCR BET1L BICRAL BLCAP BLTP1 BNC1 BNC2 BOD1L1 BOLA3 BPTF BRAF BRCA1 BRCA2 BRIP1 BRWD1 BRWD3 BSG BTBD18 BTBD19 BTG1 C13orf42 C1QTNF9 C1orf216 C21orf58 C2orf81 C4orf17 C5 C5AR1 C6 C9orf78 CA6 CACNA1B CACNA1C CACNA1D CACNG1 CALB2 CANT1 CAPN14 CARF CASP1 CASR CASTOR1 CCDC102B CCDC142 CCDC167 CCDC17 CCDC86 CCDC88A CCDC88C CCDC91 CCHCR1 CCL3 CCND2 CCNY CCS CCSER1 CCSER2 CD63 CD74 CDC26 CDC37 CDH17 CDH18 CDH6 CDH7 CDH8 CDIP1 CDK14 CDK2 CDK6 CDKL5 CDKN1A CDKN2B CDX1 CELF2 CEMIP CENPE CENPF CENPM CENPW CEP128 CEP135 CEP290 CER1 CERCAM CETP CFAP126 CFAP210 CFAP276 CFAP298 CFAP410 CFAP45 CFD CGN CHCHD10 CHD7 CHD9 CHGB CHKB CHRM3 CHST3 CIAO1 CIAPIN1 CLDN11 CLDN22 CLEC2D CLEC3A CMYA5 CNBP CNGB3 CNKSR3 CNMD CNN2 CNPPD1 CNTN1 CNTNAP2 COASY COBLL1 COL12A1 COL19A1 COL28A1 COL6A3 COL9A1 COLQ CORO2B COX17 COX6A1 COX7A2 CPA1 CPA6 CPB1 CPO CPSF4 CRB1 CREBRF CRELD1 CRLF1 CRLF2 CROCC CRYBG1 CSAD CSMD2 CSMD3 CSPG4 CSPG5 CST7 CTLA4 CTNNA3 CTSA CTSE CTSS CTU2 CTXN3 CUL9 CYB561 CYB561D2 CYBA CYP27A1 CYP27B1 CYP2J2 CYP4F22 CYP7A1 CYP8B1 DAB1 DALRD3 DBNL DCBLD1 DCP1A DDC DDIT4 DDT DDX25 DDX56 DEF8 DENND2D DENND4B DENND4C DEPDC1B DGKB DHODH DHRS13 DHRS9 DHX58 DICER1 DIO1 DIO3 DIPK1C DISC1 DLG5 DMTN DMXL1 DMXL2 DNAH1 DNAH10 DNAH11 DNAH12 DNAH17 DNAH3 DNAH7 DNASE1 DND1 DNPEP DNTT DOCK4 DOHH DOK2 DPH1 DPH2 DPP10 DQX1 DTX4 DUSP8 DYM DYNC2H1 E2F1 EEF1AKMT3 EEF2 EEIG1 EFHD2 EFNA1 EFNA5 EGFL6 EGFL7 ELAPOR2 ELF5 ELFN2 ELK4 ELMOD3 ENGASE ENOX1 ENTPD2 ENTPD7 ENTPD8 EP300 EP400 EPCIP EPM2A EPYC ERBIN ERC2 ESR2 ETS1 ETV3 EVC2 EXOC1 EXOSC4 F11R F7 F8A1 FAAH2 FAAP100 FABP1 FAM120B FAM162B FAM163A FAM178B FAM217B FAM237A FARS2 FASLG FAT1 FAT2 FAT3 FAT4 FBXL22 FBXL4 FBXL6 FCGBP FER FERMT1 FGD6 FGF7 FHDC1 FHIP1A FHIP1B FIBIN FIGN FLOT1 FLRT2 FMN2 FMO4 FMO5 FMOD FOSL2 FOXL2 FOXP1 FOXP2 FPGS FREY1 FRK FRMD6 FRRS1 FRYL FTO FUT8 GAA GABBR2 GABRB2 GABRG2 GABRG3 GALE GALNT14 GAN GBA1 GBP1 GCC1 GDF5 GEMIN4 GFI1B GFUS GGCX GHDC GHRHR GHSR GINS1 GIT1 GJA8 GLA GLB1 GLIS2 GLRA1 GLYATL3 GNL3L GOLGB1 GOLPH3 GPER1 GPR119 GPR12 GPR148 GPR160 GPR26 GPR35 GPR55 GPR88 GRB7 GRHL2 GRIK3 GRK5 GRM8 GRN GRXCR2 GSTM2 GTPBP3 GUCA1A GUCY1A2 GUCY2F H2AX HADHB HAPLN1 HCN2 HDAC5 HDGF HECTD4 HECW2 HEPACAM2 HEPHL1 HIGD2A HIP1 HIVEP1 HIVEP2 HMBOX1 HMCN1 HNRNPA0 HOXB3 HPRT1 HRG HRH3 HSD17B8 HSPA12B HTATIP2 HTR2A HTR3A HTT HYDIN ICAM1 ICOS ID1 IER5 IFI35 IFITM1 IFITM5 IFRD1 IGF1 IGF2 IGF2BP3 IGFBP4 IGSF21 IGSF22 IGSF9B IHH IL12RB1 IL1RAPL1 IL22RA1 IL6R IL6ST IMMP2L INHA INO80D INPP1 INPP4B INVS IQGAP1 IRS1 ITGA4 ITGA7 ITGA8 JAKMIP1 KAT6B KAT8 KBTBD3 KBTBD8 KCNB1 KCNB2 KCNC2 KCNG1 KCNG3 KCNH5 KCNIP3 KCNJ1 KCNK16 KCNQ1 KCNQ5 KCNS3 KCTD14 KCTD21 KDM7A KIF18B KIF22 KIRREL1 KLF7 KLHDC8B KLHL34 KLHL38 KLRF1 KMT2A KMT2C KMT5B KNG1 KNL1 KRT71 KRT73 KRTCAP3 KYNU L3MBTL1 LAMA1 LAMTOR2 LANCL1 LCP2 LCTL LGSN LHCGR LHFPL3 LIFR LIG1 LIMCH1 LIMD2 LIPA LIPH LIPT2 LMBRD2 LMF2 LMNB2 LMO2 LMTK2 LMX1B LONRF2 LOXL1 LRBA LRCH2 LRP1B LRP2 LRP6 LRP8 LRRC2 LRRC25 LRRN4 LSP1 LSS LURAP1 LY6E LYSMD2 MAD2L1BP MADCAM1 MAFF MAN2C1 MAP1A MAP2K6 MAPK13 MAPK9 MASP1 MAST2 MAT2A MBNL3 MC2R MCRIP1 MCTP2 MDFI MDN1 MECR MED14 MFSD1 MGA MGAT5B MGP MGST3 MICAL1 MIDEAS MINDY4 MIPOL1 MLLT11 MMP16 MMP27 MMP28 MMP3 MMRN2 MOB3C MOCOS MOCS2 MPEG1 MPRIP MPV17 MRM1 MRM3 MRPL17 MRPL43 MRPS14 MRPS21 MRTFB MSC MSMB MSRB1 MSS51 MTFP1 MTMR11 MUC2 MUC6 MUTYH MVD MXRA7 MYB MYBPC3 MYBPH MYCBP2 MYCL MYH11 MYMK MYO15B MYO1A MYO5A MYOM2 MYOT MYOZ1 N4BP2L2 N4BP3 NAA16 NAALADL2 NAB2 NAGA NAGLU NAGPA NALCN NAPRT NASP NAV2 NAV3 NAXE NBEAL1 NBL1 NCAM2 NCBP2 NCF1 NCKAP1L NCKAP5 NCKAP5L NDUFAF3 NEB NECAP2 NECTIN1 NEXMIF NFATC2 NFIA NFIB NGFR NGRN NHS NIPBL NKAIN3 NKD1 NKIRAS1 NKIRAS2 NKX1-1 NLGN4X NME3 NME4 NMRK2 NMUR2 NOB1 NOL4 NOL9 NOX3 NOX5 NPAS3 NPAS4 NPC2 NPM3 NPR2 NPY5R NR2F1 NR3C1 NRDC NRIP1 NRP1 NRSN2 NSRP1 NSUN5 NUDT8 NUFIP2 NXPH1 NXPH3 NYX OGG1 OIT3 OLFM4 OPLAH OR51B5 OR51I2 OSBPL7 OSR2 OSTN OTOG PADI3 PAG1 PAK1 PALD1 PALM PARP10 PAX2 PBXIP1 PCARE PCBP4 PCDH11X PCDH7 PCDH8 PCDH9 PCK1 PCLO PCNT PCP4L1 PCSK4 PDE3A PDE5A PDE6C PDE8A PDF PDILT PDXP PDZD2 PDZD7 PEAK1 PEAR1 PEX5 PFDN1 PFKM PGAP3 PGBD5 PGCKA1 PGF PGLS PHETA1 PHLDB2 PHPT1 PHYKPL PI15 PIDD1 PIK3R6 PKD1 PKD1L2 PKNOX2 PLA2G12B PLA2R1 PLBD2 PLG PLIN3 PLLP PLPP2 PLPP6 PLPPR4 PLPPR5 PLSCR2 PLTP PLXDC1 PLXNA2 PLXNB2 PMEL PML PMVK PNKD PNPO POLD2 POLD4 POLR3GL POSTN POU6F2 PPFIA2 PPIE PPOX PPP1R16A PPP1R16B PPP1R3D PRCC PRDM12 PRDM16 PREB PREX1 PREX2 PRICKLE2 PRIMA1 PRKCE PRLR PROCR PROM2 PROX1 PRR14L PRR16 PRR29 PRR35 PRRC2B PRRT1B PRUNE2 PRXL2A PSTPIP2 PTAR1 PTH1R PTN PTPN14 PTPN3 PTPRD PTPRG PTPRT PTPRZ1 PTRH2 QKI RAB11FIP3 RAB24 RAB34 RACGAP1 RAD51AP2 RAMP2 RANBP2 RAP1GAP RASAL1 RASD2 RBM12B RBM20 RBMS3 RBP3 RCCD1 RECQL4 REV3L RGL2 RHOA RICTOR RIMBP2 RIMS1 RIPOR2 RMI2 RNF121 RNF146 RNF180 RNF215 ROR2 RORB RORC RP1 RP1L1 RPA1 RPL21 RPL22 RPL35 RPL36 RPLP2 RPS25 RPS6KL1 RREB1 RTRAF RUNX1 RUNX2 RXFP2 S100A13 S100A16 S100A6 SACK1B SACK1F SACS SALL1 SAMD7 SAMTOR SARS2 SATB2 SAYSD1 SBF2 SBSPON SCAMP3 SCARF1 SCEL SCMH1 SCN1A SCN3A SDHC SDHD SEC16B SELENOF SEMA3B SEMA3E SEMA4G SEMA5A SEMA6C SEPTIN11 SERPINA1 SERPINB12 SESN3 SF3B2 SF3B5 SFTPA2 SFXN1 SGSH SH3BP2 SH3BP5 SH3PXD2A SHANK2 SHMT2 SHTN1 SIGIRR SIGLEC1 SIGMAR1 SIX3 SLC13A4 SLC16A5 SLC19A1 SLC22A13 SLC22A15 SLC22A31 SLC23A2 SLC25A1 SLC25A27 SLC26A2 SLC2A11 SLC2A9 SLC34A1 SLC36A4 SLC38A4 SLC43A3 SLC45A4 SLC4A10 SLC4A2 SLC4A4 SLC5A3 SLC5A6 SLC61A1 SLC6A4 SLC6A6 SLC7A9 SLC8A3 SLC8B1 SLC9A4 SLCO5A1 SLIT1 SLITRK5 SLK SMAD6 SMIM19 SMPD1 SMPX SNAPIN SNCA SNX20 SNX21 SNX22 SOCS1 SORBS3 SOX5 SOX6 SOX8 SP5 SPARCL1 SPEN SPIC SPOCK1 SPP2 SPRYD3 SRP14 SRPK1 SRPRB SSUH2 ST18 ST6GAL2 ST6GALNAC3 ST6GALNAC6 STAG3 STAM STARD13 STARD9 STAT2 STAT5B STK32B STMN1 STOML1 STOML3 STOX1 STRA6 STRA8 STS STXBP5L SUCLG2 SULT1B1 SULT6B1 SUOX SVEP1 SYDE1 SYDE2 SYN3 SYNE1 SYNE2 SYNGR2 SYNM SYT13 SYT14 SYT16 SYT9 SYTL1 TACC2 TACR3 TADA2B TAF4B TAFA2 TANGO6 TAP1 TAP2 TAPBPL TARS2 TASL TASP1 TBC1D2B TBC1D4 TBCB TBKBP1 TBXAS1 TCF24 TCF7L2 TCHP TCIRG1 TDRD12 TDRKH TECRL TENM1 TENM2 TET1 TET2 TET3 TFPI2 TFRC TGIF2 TH THADA THAP12 TIMP2 TINAG TIPE1 TIRAP TK1 TKFC TLCD1 TLCD3B TLE2 TLL1 TLR6 TLR7 TLX3 TMC6 TMED3 TMEM101 TMEM115 TMEM132A TMEM132C TMEM139 TMEM154 TMEM156 TMEM167B TMEM181 TMEM208 TMEM214 TMEM216 TMEM218 TMEM37 TMEM50A TMEM86A TMIGD1 TNFSF15 TNFSF4 TNFSF8 TNS4 TNXB TOMM22 TOMM5 TOP1MT TOX3 TP53TG5 TPGS1 TPO TRABD2B TRANK1 TRAPPC1 TRAPPC4 TRAPPC9 TRH TRHR TRIM33 TRIM46 TRIM50 TRIP11 TRMT10B TRPC6 TRPC7 TSHZ2 TSNARE1 TSPAN10 TSPAN31 TSPAN32 TTC16 TTC31 TWNK TXLNB UBASH3B UBE2L5 UCHL1 UMODL1 UNC13C UNC5C UNG UQCRB UQCRQ USF3 USH2A UTP4 UTRN VANGL1 VCAN VIPR1 VIRMA VNN1 VPS13A VPS13B VPS13C VPS13D VPS16 VPS25 VPS37C VPS9D1 VSIG1 VSIG10L2 VSIR VWA5A VWDE WBP1 WDR31 WDR46 WDR62 WDR7 WFDC2 WNT11 WNT4 WSB2 WWOX XBP1 XKR8 XRN1 XYLT1 YBEY YTHDF2 ZBTB20 ZBTB38 ZBTB40 ZC3H11A ZC3H12D ZCCHC9 ZFAND2B ZFHX3 ZFHX4 ZFYVE27 ZHX1 ZHX3 ZMAT3 ZMAT4 ZNF148 ZNF292 ZNF398 ZNF407 ZNF518A ZNF518B ZNF530 ZNF536 ZNF541 ZNF618 ZNF628 ZNF800 ZNF831 ZNHIT3 ZNRF2 ZP1

Column: mmc4.xlsx-external_genitalia-Unnamed_1
Genes (248): ABCC9 ABLIM2 ACAN ACE ACKR5 ADAM22 ADAMTS12 ADAMTS18 ADCY2 ADGRA3 ADGRF5 ADH1A AFF3 AGTR1 ALDH18A1 ALDH1A2 ALOX5 ANGPT1 ANGPTL5 ANK1 ANKRD2 ANKS4B APCS APOLD1 ARPP21 ATP6V0A4 ATP6V0D2 B3GLCT BEND6 C1QTNF3 C1orf216 CA6 CALHM5 CASP1 CBS CBY2 CCDC70 CCN1 CCN2 CCN3 CDC42SE2 CDH13 CDH5 CDH7 CDKN2B CDX2 CELSR2 CFAP206 CFAP52 CFD CHODL CILP2 CLCN4 CLDN11 CNGB1 CNR1 COL28A1 COL9A2 COMP CRH CYP2J2 DAPK2 DCBLD1 DCTN2 DENND2D DNAH3 DNAI3 DRC10 DUSP1 E2F2 EEF1A2 EGR1 EGR3 EMCN EMX2 ERBB3 ESPN EYA2 F11R FAM13C FAM149A FAM184B FGF3 FILIP1 FOS FYB2 GABRB1 GABRB3 GAD2 GADL1 GASK1B GCC1 GFRA4 GMPR GPR141 GPRC5A GPRC5B GPX7 GRHL2 GXYLT2 GYPC HDGF HTR1B HTR2A IFITM3 IFRD1 IGSF3 IL18RAP INHBB IQSEC3 IRAG1 KCNA4 KCNF1 KCNIP4 KCNJ1 KIF18B KIF2A KIRREL1 KLF5 KLHL4 KLRF1 KRT222 LAMB3 LDB2 LMNTD1 LNX1 LRIF1 LRP1B LRRN2 LRRTM3 MARCHF1 MARCO MASP2 MILR1 MMP3 MMRN2 MOV10 MPZ MTMR7 MTUS2 MVP MYB MYBPC1 MYLK MYO3A NECTIN1 NFATC2 NLGN4X NOX1 NOX4 NPY NRG2 NTS NTSR1 NWD2 NXPH2 OSTN PABPN1 PAX9 PDCL2 PDPN PECAM1 PEX5 PFDN2 PGR PI15 PIWIL1 PKDCC PLAAT1 PLG PLOD2 PMP2 PON2 POSTN PPM1E PPP4R4 PRCC PRIMA1 PRKCQ PROX1 RAP1GAP RASSF9 RBBP8NL RBM44 RET RGS1 RGS2 RGS6 RHOBTB3 RHOF RHOJ RNF13 RORB RSPO2 RTN1 S1PR1 SAMHD1 SAMTOR SCRN1 SH2D5 SH3TC1 SHROOM3 SIGIRR SLC14A2 SLC15A2 SLC16A1 SLC16A7 SLC22A31 SLC27A2 SLC2A12 SLC5A11 SLC6A1 SLCO4A1 SNCA SNTG1 SORBS2 SORCS3 SOX21 SPIC SPMIP6 SPOCK1 STAC STC2 STEAP2 STK35 SULT6B1 SYNM TASL TEC TEK TFPI2 TJP3 TMEFF2 TMEM26 TMEM54 TNFSF4 TOPAZ1 TRAK1 TSGA10 TSHR TULP1 UNC13C VIT WEE2 WNT4 WNT7A YTHDF2 ZPBP
